Paper: PMC12675627
Source: Rummagene, which extracts columns of genes from supplementary tables. Genes are given as human symbols even where the study used another organism, and not in the table's order.

Column: 41598_2025_23969_MOESM3_ESM.xlsx-Table_S5A_IL_JDPvsHC-Unnamed_1
Genes (279): REL, MS4A7, ADAM9, S100A10, CCL22, PLN, CIAO2A, TTLL7, CD84, MAMDC2, TNFSF8, FABP7, HNRNPD, MAFF, ZBTB6, KCNIP4, TENT4B, IL10RA, DRAM2, CDKN2AIP, NXF1, RNF112, OXCT1, TTC33, AGTRAP, MPHOSPH8, GGA2, CLDN11, DESI2, CYTH1, TAF2, GDNF, GART, ARL3, CEP112, BUB3, CDKL5, EPS15, LURAP1L, SOCS1, ACYP2, ABHD3, P4HA3, PPP1CA, RIMKLB, CXCL16, PCDHB16, RIMOC1, GNA15, SLC60A2, PRDM1, GPR176, RADIL, RBM22, MSRB3, MAFG, PBRM1, KIAA0513, EIF4A1, IFITM5, SH3GL2, PINX1, CDKN2C, RNF186, GAL3ST4, FZD8, TBC1D2B, CBLN4, PELI1, SLC7A10, PCOLCE2, HEATR5A, B3GNT5, ADSS1, ADORA2B, ZBTB14, PAPOLA, SYK, GCH1, PLP1, CD180, VIPR1, IL17RD, THEMIS2, ATP2B2, ARHGDIB, SHKBP1, COMP, HCLS1, CDC42SE1, DNPEP, SLC15A3, PLAU, UBXN2A, CHTF8, WAS, UBTD1, RALGPS1, DOK1, LITAF, ZNF800, IRAK2, ZNF385A, LIPA, WASHC4, ZBTB20, LYZ, OSGIN2, TGOLN2, CYP7B1, GMIP, NRAS, IL17RE, ZDHHC13, MTMR1, IWS1, TMEM168, PDGFRL, ZFAND2B, PDCD4, DENND10, AGTR2, KLHL14, CLEC5A, WWC2, PPT1, TBPL1, SEMA6A, SNX22, BMPR1B, ELMO1, ARPC5, CCL11, DUSP2, TFRC, TOP1, SLAMF7, RAP2C, GPATCH3, C1orf115, CNKSR2, KBTBD11, BNIP2, ST8SIA4, ZNRD2, FAM131B, RNF185, SNX15, IL4R, AQP3, GABRB1, OSTF1, ORAI2, LDLRAD3, SNAP23, PFKFB3, MED30, ZNF772, ST6GALNAC5, ATP6V1D, IL27RA, ARHGAP24, TMEM219, LAMP2, TAPBP, FBXO11, ACP5, TOR2A, PLAUR, ST6GAL1, ARL8B, DBN1, RARB, PHOX2B, CTBP1, KLHL20, CEMIP2, ZDHHC18, RASGRP3, AJAP1, SATB1, C2orf42, SAC3D1, EXOC8, GAS1, BCKDHB, RARRES1, CCDC17, BTBD1, CTDSPL, TMEM161B, MGAT1, KCTD15, DAZAP2, RMDN3, ZC2HC1B, LRRC8B, ARF6, DCAF12, IL7R, VAMP8, KCNH7, SCAMP5, SCG2, MALT1, ATOX1, MAP3K8, PTPMT1, PGK1, EIF4G2, ZBTB47, ZNF641, AMOTL1, TMEM183A, PHKG2, ANKRD13A, SLC23A2, FKBP5, NTN1, PLEKHB2, PHKB, SLC7A3, PPIL1, SLC16A1, TXNDC12, WDR11, CYB561D1, PEX12, SH3TC2, VIM, IL6R, CD28, MTA2, SCN4B, CTSZ, MAP3K11, TUT7, RCSD1, TOP2B, F2RL2, SCARB1, SEMA4C, PLAC9, DCLRE1B, PTP4A2, CLEC4G, REEP1, ITGB2, TAF1D, SNX8, HOXA1, RIPPLY1, CEP68, PPIF, ZSWIM6, PALLD, PRXL2A, FKBP1B, KIAA0408, ABCD2, ZBTB11, EIF3A, RAI2, AADACL3, CDX2, USP12, NRXN3, DDIT4, ZFC3H1, ADRA1A, MEOX2, GAA, TMX3, PSMA4, CD1A, ACHE, GRAMD2B, MKRN1, RNF20

Column: 41598_2025_23969_MOESM3_ESM.xlsx-Table_S5B_IL_MAPTvsHC-Unnamed_1
Genes (210): GPATCH3, ZFAND2B, DNPEP, PPT1, MAFF, ADORA2B, C1orf115, LURAP1L, DAZAP2, TMEM219, TOP2B, CDX2, ZBTB6, PHKG2, PRPF38B, HNRNPD, IL27RA, GAS1, SLC60A2, KLHL20, CD28, PFKFB3, PTP4A2, TGOLN2, DOK1, ZNF385A, UBXN2A, MTA2, CXCL16, SEMA4C, REL, CLEC5A, GMIP, TMEM161B, SHC1, PTAFR, ABCD2, AQP3, FOXD2, BFSP2, TFRC, SCARB1, PRDM1, DRAM2, TMEM209, ST6GALNAC5, PLAU, TYW1, MAFG, ADSS1, IFITM5, SLC23A2, PWWP2A, EIF4G2, CYP7B1, ARPC5, TAPBP, NRAS, PHKB, PSMA4, PCDHB16, DESI1, SCIMP, ACHE, GGA2, CDCA3, ACYP2, LAMP2, PRXL2A, KCNH7, OSTF1, THEMIS2, HDAC1, PIGZ, BTBD1, RIPPLY1, CX3CL1, DCAF12, BMPR1B, ELMO1, ST8SIA4, CDKL5, GAA, LDLRAD3, DDT, PINX1, RARB, MAPK12, VAMP8, KIAA0513, CD40LG, ANKRD13A, PGK1, EXOC8, FNDC4, RAD9A, IL4R, MTMR1, ZNF879, MMGT1, ZBTB14, EPS15, MAMDC2, LITAF, ZFC3H1, TOR2A, LNP1, WAS, AMOTL1, TAF2, SLC6A2, CCL11, CLDN11, LMO2, NTAQ1, SH3GL2, AGTR2, FKBP1B, RALGPS1, COMP, RDH16, NXF1, AGTRAP, TMEM183A, TMEM168, HOGA1, SAC3D1, CEMIP2, BUB3, PHOX2B, TBPL1, DENND10, SERPINE2, RMDN3, DDX19A, RAP2C, MAP3K8, MALT1, MSRB3, ZDHHC13, HFE, IWS1, UBTD1, PPP1CA, HCLS1, ARHGDIB, TNFSF8, HLA-DMA, PPIL1, DFFB, SCN4B, PEX12, ITGB2, PLEKHB2, CD180, SLC15A3, FAM131B, CYTH1, ARF6, IRF9, SH3TC2, CDKN2AIP, MAP3K11, CHTF8, IL6R, ATOX1, SYK, SCAMP5, RARRES1, OSGIN2, GNA15, ARHGAP9, IL7R, TUT7, TTC33, HEATR5A, ZNF783, CLEC4G, RCSD1, CHST11, DCLRE1B, NTF3, IL10RA, TMX3, TAF1D, MGAT1, GDNF, IL17RE, CLDN2, MPHOSPH8, GCH1, WWC2, RBM3, IL17RD, SNX22, ZDHHC18, ST6GAL1, ADRA1A, CYB561D1, SHKBP1, HMGXB4, SNX15, LIPA, ABHD3, PPIF, CDC42SE1, CBLN4, AADACL3, B3GNT5, DUSP2

Column: 41598_2025_23969_MOESM3_ESM.xlsx-Table_S5C_IL_JDPvsMAPT-Unnamed_1
Genes (71): EPHA4, MRPL43, TPK1, SHPRH, REEP1, PLAUR, ARL8B, FLRT3, ACP5, SEMA6A, KCTD15, CLEC4G, IRF2BP2, SLA2, DGCR8, SNAP23, CCR9, AJAP1, CNKSR2, GDNF, HEXD, RCAN3, ATP2B2, AGFG1, PALLD, IGFBP7, CTBP1, MARVELD3, EPB41L3, ZNF800, RADIL, CLUL1, TBC1D2B, ORAI2, RHNO1, AQP3, SDC2, ARL3, RIMOC1, SLC16A1, MED30, ZBTB20, PTPMT1, RNF185, CEP112, ZNF641, SLC37A1, SLAMF7, BMP5, ZNRD2, FABP7, RNF112, KBTBD11, SCG2, CD96, STOML2, CCN2, PHACTR4, NTN1, PTPN18, VIPR1, EIF4A1, FKBP5, ADAM9, IRAK2, SLC5A12, CASR, NRXN3, TXNDC12, MRPS28, PLN

Column: 41598_2025_23969_MOESM3_ESM.xlsx-Table_S5D_ILLN_JDPvsHC-Unnamed_1
Genes (255): ITGA6, PTPN7, PGBD5, PLD4, CCDC92, MSL3, VAMP1, VXN, TRPC6, ITGA8, HTATIP2, RGMA, CSNK1G3, TOPORS, PPP1R3C, RASGRP3, LHFPL3, KLHL23, RNF115, RND3, SPINK4, FAM124B, PIK3C2G, AFAP1L2, PKIG, CPB2, GART, ETAA1, RBMS1, ADRA1D, SLC25A23, ZNF599, ZNF248, FBLN1, LEPR, MAPRE3, RSPO3, WHRN, MTUS1, PRXL2A, SLC25A35, TPM4, SLC35F5, FLRT3, S100A14, SLC25A22, FXYD1, GNB4, BRI3, KANK4, FAM131B, ANKRD23, OXR1, SPEG, ESF1, FBXO11, PICK1, CASD1, CCN1, MSANTD1, KLF4, LAMP1, SENP6, LHFPL6, PTGDR, MICALL1, SCN2B, GJC1, SF3A1, SWT1, AICDA, SAMD5, MDGA1, ZC3H7B, ATP2B2, KLHL36, IL12A, DMTF1, ASPN, CTNNA3, SIAH1, USP11, FAM222B, SLC51B, EFS, CDC14A, WASHC4, RSPO2, ADRA1A, MATN2, CLDN3, ELMOD1, GRB2, SOS2, KLHDC1, NCKAP5L, TBCEL, RAVER2, RNF13, LRP6, TRHDE, DSC3, SH3TC2, ZYG11B, PPIP5K1, KITLG, PPP4R2, APCDD1, CAVIN4, ERG, GJA4, SLC35D4, ENPP1, CLEC11A, GALNT3, NTAN1, TSHZ3, PLN, AGAP2, SPRYD4, DGKE, DTX3, PLP1, PGM2, FTO, GTF2F2, SGPP1, DSC2, EIF2B1, EEIG2, SEC31B, CCDC68, YAF2, COMMD2, PRSS35, SLC15A3, ITGBL1, PTAR1, SHC2, ZEB1, KMT2D, SLC6A14, VIP, MYL12B, CTF1, MAFB, ARHGEF2, HDIP1, TNF, ABI2, RRAS, LRRC58, GLP2R, NTF3, SLITRK6, ANKRD63, DNAAF4, STS, IDI1, ASPA, RCAN1, CERK, IL10RA, OBSL1, ZNF277, BRD4, BROX, GNG7, SCOC, RSBN1L, CRADD, MYBL1, IL17RE, MTDH, OPTC, RAB38, RAB9B, MAPKAP1, SH3GL2, COL2A1, DNAJC18, TMEM120B, TAX1BP3, QTMAN, TUBB6, AIDA, PPP6R1, CDKL1, RECK, LRRC3B, POT1, TKTL1, UBR2, IRF4, MFGE8, ZMYM2, COPS8, ADCY8, SLC1A3, C5orf24, SYNGR2, YPEL5, CUL5, GPR15, XRCC3, FAM169A, HACE1, SCP2, SRPX, DACT3, FMR1, ZNF567, FOXRED2, PRRX1, IDO2, BTD, FAAH, CD5L, BBOX1, NDUFAF5, GRIA4, PLCL1, NUDT3, HECTD2, FECH, RAB22A, RBFOX3, PLEKHA5, SGCE, HELLS, CLEC7A, LMO3, ST6GALNAC4, EFNA1, TMEM254, CXCL16, SLC10A2, KBTBD2, TMEM144, SOSTDC1, CMC1, RAB2B, NUDT15, CCR5, RNPC3, CYBC1, ZNF391, TGFA, FTCDNL1, ZCWPW1, BMP2K, FZD8, CXCL14, AK8, SCPEP1

Column: 41598_2025_23969_MOESM3_ESM.xlsx-Table_S5E_ILLN_MAPTvsHC-Unnamed_1
Genes (179): TMEM168, CD5L, ERG, TASL, ZC3H7B, MTMR3, FSBP, ANKFY1, SAYSD1, SUCNR1, ZBTB34, SPOPL, IGF2BP3, USP11, CLEC11A, ASB5, DNAL4, TMEM37, EFS, RAB38, CUEDC1, FECH, HNRNPU, PTPN7, FAM222B, NR1D1, KLF7, ZC2HC1C, FASLG, KMT2D, ANKRD63, GMDS, DSC2, TBX20, VAMP1, BIN2, SOS2, LRRC3B, AK8, RIMOC1, ARHGEF2, RRAS, BCL6, APCDD1, FICD, KLHL18, PICK1, BNIP3, DMGDH, HMGA1, RAD54B, DACT3, AGAP2, MAP4K3, CLCA4, SYBU, KLF15, RECK, GORASP1, RSPO3, PEX11G, KLHL22, MSANTD1, NTF3, REEP1, MAPRE3, HHIPL1, TFRC, FBXW8, IFFO1, AK4, RBFOX3, PPP6R1, SEC31B, DYNC1I1, SEC62, MDGA1, DTX3, SLC66A1, SLA2, RUFY2, NCKAP5L, IL10RA, RGMA, ARID5A, MAGOHB, ATP11C, FCER2, PGF, NHERF4, MICALL1, KANK4, CABCOCO1, GATA3, S100A14, RDH10, ZNF205, NCOR2, MFGE8, FAAH, MIDN, ADAM19, FXYD1, ASPN, EPS8L2, TYK2, ANKRD23, OBSL1, CPNE3, POLR3GL, HYAL2, ATG10, TARS2, SMAP1, IL12A, RAB37, FBXO11, CABLES1, GPT2, WHRN, ZDHHC18, SIK3, SLC25A23, LRIG3, FAM169A, MATN2, TMEM268, SLC1A3, CTSZ, SRPX, RWDD3, PHKA1, ZFP36, CX3CR1, DNAJB12, ALOX12, RDX, NUP210, RYBP, JARID2, RCBTB1, CERK, GJA4, SLC26A6, L3HYPDH, KAT2B, MBP, PHACTR4, INSIG1, CXCL16, SF3A1, SLC30A4, RNF215, FKBP7, BMF, BRD4, HMGCS1, NUDT15, LHFPL3, RSPO2, TEF, GNG2, MAPKBP1, IL33, ELMOD3, TTLL4, WASHC4, HIPK3, TMC1, FBP1, KLRF1, SPEG, PKIG, INHBB, TUBB6, ARLN, CDKN2B, UPP2, FZD2

Column: 41598_2025_23969_MOESM3_ESM.xlsx-Table_S5F_ILLN_JDPvsMAPT-Unnamed_1
Genes (279): TSLIG3B, CTF1, NDRG3, DSC3, TRAPPC11, ASB2, SGPP1, RNF13, SH3GL2, TKTL1, IL10RA, FMR1, WNK4, PPP6R1, NCOR2, SH3BP5L, TPM4, MDGA1, AK8, RGL3, INHBB, SLC30A3, CPB2, CDKN2B, KCND1, MPP2, ST6GALNAC4, SCP2, ART4, ZNF277, PTP4A2, HECTD2, KANK4, SENP6, LRRC58, KCNAB1, UBR2, FLRT3, CUX1, GREM1, PRKCD, DACT1, FAM124B, SH3BGRL3, YAF2, CLCA4, RASSF5, PDE1B, ACTN1, COPZ2, MVB12A, CCDC68, LHFPL6, C15orf62, DAZAP2, ABCC5, BRME1, M1AP, SLA2, MBP, CASD1, NIBAN1, RAB13, OTUD3, MTMR3, RYBP, SLC35D4, ESAM, TMEM245, RAB22A, FADS2, FBP1, LIMA1, PTGIR, GTPBP8, COMMD2, TUBB6, WDR27, MFGE8, CRAT, S100A14, BRD4, FAM222B, PTPRQ, TPPP3, ARMC10, KLHL22, AFAP1L2, SEC31B, CSNK1G3, TSPAN3, PLEKHG4, TMEM54, KLF7, HLF, CASP7, FOXRED2, KAT2B, NDUFAF5, PGBD5, TRPC6, SF3A1, ANKRD63, SHPRH, MAPKAP1, MAPRE3, CLDN3, CD207, ATP2B2, HGSNAT, PLEKHG2, SCN2B, KIAA1755, EFCC1, SLC10A2, GRIA4, CCDC170, TYK2, PICK1, CHD6, TADA3, IDO2, CYBC1, SLC25A25, FECH, PKMYT1, OBSL1, AGAP2, PKIG, SLC15A3, PTPN7, COTL1, DACT3, RGMA, KMT2D, MTDH, POT1, SOSTDC1, FAM135A, CCR5, TSHZ3, CD37, PLP1, FTCDNL1, PRKAB2, BNIP5, BCL6, APCDD1, ARID5A, FBLN1, TOPORS, JAG2, HEATR3, SLC26A6, ANKRD23, MAFB, RAVER2, FZD10, HSPB6, SLC51B, ANKFY1, SINHCAF, PPIP5K1, FAAH, PIANP, ZEB1, SERPINA5, ABI2, PITHD1, GNB4, ZC3H7B, GJA4, MCM3AP, NKX3-1, MSANTD1, TGFA, MAPKBP1, RBFOX3, BBOX1, PRAM1, RRAS, ARHGEF2, DKK2, EEIG2, CTNNA3, SCPEP1, SCOC, FXYD1, FZD8, CD5L, SLC25A42, CLEC11A, PURA, FZD2, QTMAN, NEB, SQSTM1, SYNE3, USP11, BCAR3, ZCWPW1, ZDHHC23, RNF215, ADRA1A, PRRX1, DTX1, WHRN, LAMB3, IDI1, KIAA0513, EIF2B1, AIDA, NCKAP5L, EFS, GTF2F2, SLC25A23, AIF1L, RNF115, RASGRP3, EHD3, RAB38, THBS2, ELMOD3, KDM1A, SMAP1, JARID2, KHDRBS3, OLFML1, SLC30A4, MSI2, SLC25A34, CLASP1, ZNF599, CCDC92, TIPE3, FDXACB1, KLF4, SPEG, NUDT3, CAPNS1, CXCL16, RAB9B, BROX, ZNF500, CERK, SERPINH1, CCN1, BTD, VAMP1, INTS15, LAMP1, PABPC1L, DTX3, DSTYK, COPS8, GPR157, GNG7, DNAJC18, TSLIG3A, CCDC24, GORASP1, RAB25, ATP2B4, DGKE, DQX1, NUDT18, ZYG11B, MSL3, PPP4R2, LRP6, TOGARAM1, CD300LG, PGM2, GATA3, MICALL1, FBXW8, ZNF652, CACNA2D3, USP2

Column: 41598_2025_23969_MOESM3_ESM.xlsx-TableS5G_liver_JDPvsMAPT-Unnamed_1
Genes (11): LYSMD3, HCN2, ABCE1, STXBP6, TIMP3, CBR4, TGM5, SLC25A23, SFRP2, SUPT7L, PAH
